Source: Rummagene, which extracts columns of genes from supplementary tables. Genes are given as human symbols even where the study used another organism, and not in the table's order.

Genes (60): ARHGAP35 ARHGDIA BHMT C1QTNF3 CCNB1IP1 CHPF2 CLDN10 CNDP1 COL8A2 CPQ CSTB CYP11A1 CYP39A1 DUSP10 EYA3 FRMD6 GCK GLT8D2 GPR158 GRIN2B IFRD1 KBTBD6 KCND3 KITLG KRT72 KRT8 MAP3K6 MED4 MEF2C MFGE8 MGLL MKKS MTHFD2L NCAPH NR3C1 PAQR8 PFN3 PKD2L2 PLD6 PTGER1 RAB7A RGS20 RTKN2 SETD4 SHMT1 SPINK2 SPSB2 SRI ST7L SV2B SYCE3 TGFB3 TGIF1 TMEM184B TMEM45B TMIGD1 TRAK1 UACA VGLL4 WBP2NL
Column: 12915_2020_793_MOESM2_ESM.xlsx-Table_S10-Unnamed_3
Caption: We generated **2**  Additional file 2: Table S1A. Sample information for the WGBS; Table S1B. Sample information for the RNA sequencing; Table S1C. Sample information for the whole genome sequencing; Table S2. Comparison of methylation statistics between two different cattle reference assemblies. Table S3. DMC and DMR number for each comparison pairs. Please note that the numbers, which may be affected by different common data amount for each tissue. Table S4. PMD information for different samples. Table S5. Placenta PMD percentages and genes located in the shared and lineage-specific placenta PMDs between cattle and human. Table S6. GO analyses for genes shared or specific in PMDs between human placenta and cattle placenta. Table S7. Gene ontology analysis for genes overlapping with cattle placenta HMD. Table S8. GO analysis for the genes overlapped with cattle placenta PMDs. Table S9. Information of 16 non-blood DNA methylation level drops. Table S10. Differentially methylated TSS-HMR between human and cattle. Table S11. Gene ontology analysis for genes totally located in the HMR. Table S12. common twin genes in one HMR core region between cattle and human. Table S13. Gene ontology analyses for genes specifically high expressed in different tissues. Table S14. Information for experimentally supported CpG Islands

Genes (513): ACAD11 ACAD8 ACADSB ACAP3 ACBD4 ACO2 ADAM9 ADPRM AGPAT1 AHSA1 AIMP2 AK9 AKAP3 AKR7A2 ALG11 ALG5 ALYREF ANAPC13 ANAPC16 ANKIB1 ANKRA2 ANKRD49 ANKS1A AP3S1 AP4B1 AP5M1 APAF1 APLF ARFRP1 ARL16 ARMC10 ARSK ARV1 ASTE1 ATG13 ATM ATP5PF ATP6V1A ATPAF2 AUP1 AURKA BAG4 BAP1 BCCIP BCKDHA BCL2L12 BHMT2 BLZF1 BOP1 BORA BRD9 BROX BTD BYSL BZW2 CAGE1 CAMKMT CARF CBY1 CCDC121 CCDC127 CCDC142 CCDC157 CCDC159 CCDC163 CCDC51 CCDC82 CCNK CCS CCT6B CDCA2 CENPX CEP104 CEP44 CEP95 CHCHD4 CHCHD7 CHP1 CHTF18 CIAO1 CIRSR CNOT7 CNOT9 CNTD1 COL4A2 COL4A3 COPA COPE COQ4 COQ6 COQ9 COX4I1 CPSF2 CRELD2 CRIPT CRYZ CRYZL1 CTNS CUL4A CUTC CXCL16 CYB5D2 CYB5R5 DARS2 DCPH1 DCTN5 DDX42 DDX51 DEAF1 DERL2 DHRS1 DHX29 DNAAF1 DNAAF19 DNAI1 DNAI7 DNTTIP1 DOCK4 DPCD DRAM2 DTX3L DUOXA1 DZIP3 EAF2 EEF1B2 EEF1D EIF2B1 EIF2B4 EIF2S1 EIF5B ELP4 ELP5 EMC1 EMC10 ENOPH1 EPM2AIP1 ERCC8 EXTL2 FAAP24 FAHD1 FAM149B1 FAM216A FAM227B FAM53C FAM76B FASTKD2 FASTKD3 FBXO15 FBXO45 FCF1 FKRP FOXM1 FOXRED1 FTO FUBP1 GAK GALNT6 GANC GART GATC GDAP2 GDPGP1 GFM2 GGA3 GGPS1 GLMN GLOD4 GNL1 GNPTG GPALPP1 GPANK1 GPATCH11 GPBP1L1 GPR137 GSKIP GSTZ1 GTF2E1 GTF2H5 GTF3C4 GUCD1 GVQW3 HARS2 HAUS2 HAUS8 HMG20A HMMR HNRNPA2B1 HNRNPH3 HPS5 HSCB HSPA14 IFT25 IFT80 IGHMBP2 INCA1 INTS11 INTS12 INTS13 INTS7 INVS IPMK IQCH ISCA2 ISG20L2 ITGB3BP JKAMP JMJD6 KATNIP KBTBD3 KCTD21 KIAA0319L KIAA0586 KIAA0753 KIF20A KIF9 KIN KLC4 LIAS LIN52 LINS1 LMBRD2 LNP1 LONP1 LRRC41 LRSAM1 LYAR LYRM1 LYRM4 LYSMD1 LZIC MAPDA MASTL MBD4 MBTD1 MCM4 MCM7 MCM8 MDH1 MDH2 METTL1 METTL15 METTL25 MFAP3 MFSD8 MGME1 MMAB MOB3A MORN1 MORN2 MORN5 MPC2 MPHOSPH10 MPLKIP MPST MRM2 MRPL10 MRPL27 MRPL30 MRPL47 MRPL51 MRPS11 MRPS12 MRPS27 MRRF MSH3 MTBP MTERF3 MUTYH NAT9 NCAPH2 NCBP1 NDC80 NDUFAF5 NDUFAF7 NDUFB3 NDUFS3 NFYA NHLRC2 NIF3L1 NIP7 NKIRAS1 NOP14 NOXA1 NPRL2 NSL1 NSUN2 NUDT21 NUDT6 NUP188 NUP88 NUSAP1 ODR4 ORC1 ORC6 ORMDL1 OSGEP OSTF1 OXNAD1 PACRG PAFAH1B3 PARD6A PARPBP PBRM1 PCED1A PDAP1 PDCD10 PDCD11 PDHX PEG10 PET100 PEX13 PFDN2 PHB2 PHKB PIBF1 PIGW PIGX PLAA PMPCA PNO1 POFUT1 POLE POLH POLR1A POLR2B POLR3F POLR3G PPIL6 PPIP5K2 PPM1N PPME1 PPP1R7 PRCP PRELID1 PRIMPOL PRKCSH PRMT7 PRORP PROSER1 PRPF4 PRPF40A PRR11 PSMA2 PSMA7 PSMB9 PSMC5 PSMD13 PSME2 PTCD1 PUS7L QPCTL QTRT2 RAB2B RAD1 RAD9B RARS2 RBM48 RECQL RECQL4 RECQL5 RETSAT REXO5 RFNG RGP1 RGS19 RHOQ RIDA RITA1 RMI1 RNF115 RNF214 RNF40 RNMT RPA1 RPN2 RPRD1B RPS27A RPS6KB1 RRP1B RRP8 RRP9 RSF1 RSPRY1 RSRC2 RTN4IP1 RWDD2A SARNP SASS6 SAXO2 SDF4 SDHAF2 SDHD SEC61B SELENOF SFXN2 SGSH SGTB SHLD2 SHOC2 SIRAL1 SLC25A32 SLC25A40 SLC31A1 SLC35A5 SLC38A6 SLC39A6 SLC39A9 SLC5A6 SLC9D1 SLF1 SLIRP SMC6 SMPD4 SNAP29 SNRNP25 SNRNP40 SOCS4 SPATA17 SPATA33 SPCS2 SREK1IP1 SRRD STK16 STK36 STRADB STXBP4 SUGP1 SUGP2 SUPT6H SUPT7L SWT1 TADA2B TADA3 TAF6 TBC1D17 TBC1D22B TBCK TDP2 TEPSIN TERF2IP TFB2M TGS1 THAP2 THAP5 THNSL1 TIGD4 TIMM29 TKFC TMED5 TMEM116 TMEM129 TMEM138 TMEM198 TMEM53 TMEM60 TMEM8B TMTC3 TNFAIP1 TOP3A TPCN1 TPGS2 TPMT TRAPPC11 TSC2 TSLIG1 TTC23 TUBE1 TUBG1 TUBGCP2 TXNDC12 TXNDC16 TXNL4B UBR7 UBTD1 UNC50 URB2 USB1 VMA12 VMP1 VPS26B VTI1A WASF1 WASHC5 WDR62 WDR77 WRN XPC XPNPEP3 XRCC4 XRCC6 YBEY ZBTB1 ZCRB1 ZCWPW2 ZDHHC16 ZDHHC3 ZFPL1 ZFYVE19 ZFYVE21 ZFYVE28 ZGRF1 ZNF10 ZNF189 ZNF276 ZNF408 ZNF473 ZNF576 ZNF646 ZNF654 ZNF75A ZNF829 ZSWIM7 ZSWIM9
Column: 12915_2020_793_MOESM2_ESM.xlsx-Table_S12-Table_S12_common_twin_genes_in_one_HMR_core_region_between_cattle_and_human

Genes (514): AAGAB AAMDC AASDHPPT ABHD18 ACD ACOT13 AFG2A AIDA AIMP1 AKT1S1 ALDH6A1 ALG12 ALG2 ALKBH1 ANAPC11 ANKMY2 AP4M1 APEX1 APIP AREL1 ARFIP1 ARHGAP1 ARID4B ARL3 ARL6IP6 ARMC6 ARMH1 ARPC4 ASB7 ASCC1 ATG12 ATG2B ATG3 ATP5F1C ATP5MK ATP5PB ATP6V1D ATP6V1E2 ATP7B ATRAID AZI2 B3GALT6 BAD BBIP1 BRD8 BRIX1 BTF3L4 BUD31 C2CD3 CASP3 CATSPERD CBX3 CCDC18 CCDC191 CCDC47 CCDC59 CCDC87 CDC25C CDC26 CDC40 CDCA5 CDNF CEBPZ CENPL CEP19 CEP290 CEP57 CEP63 CEP89 CEPT1 CFAP119 CFAP184 CFAP99 CGGBP1 CHEK2 CHMP1A CHPF CIAPIN1 CIB1 CIP2A CISD1 CLHC1 CNPY4 CNST COA3 COA5 COG8 COL4A1 COL4A4 COX11 COX15 CPEB3 CPSF4 CPSF7 CPTP CSNK2B CSTF1 CTDNEP1 CWC27 CYB561A3 CYB561D2 DBF4 DCAF13 DCAF6 DCLRE1A DCLRE1B DCUN1D2 DCUN1D3 DDB1 DDIAS DDX31 DDX49 DDX5 DDX54 DESI1 DFFB DHFR DHX38 DHX57 DIS3 DMGDH DNAAF10 DNAJB4 DNAJB9 DNAJC17 DOLK DPH3 DRC10 DTL DTWD1 DUOX1 DZANK1 ECD EEF1AKMT3 EFCAB7 EFL1 EFTUD2 ELMOD3 ELP2 EMC8 EME1 EMG1 ENKUR ENTR1 ERH ERI2 ERP29 ERP44 ESF1 ETFRF1 EXD1 EXD3 EXOC5 EXOSC1 EXOSC5 EXOSC7 EXOSC8 FAM114A2 FAM161B FAM219A FAM221B FAM227A FAM229B FARS2 FBXL13 FBXO48 FBXO8 FGFR1OP2 FIG4 FKBP15 FTSJ3 GABPA GARIN5A GBA2 GEN1 GID4 GIN1 GLB1L GLUD1 GNL3 GOLT1B GON7 GPATCH2 GPN1 GPN3 GPR137C GPS1 GRK4 GSTCD GTF2H1 GTF2H3 GTF3C1 HACL1 HAGH HARBI1 HARS1 HEATR5B HGS HNRNPDL HNRNPK HPS4 HS2ST1 HSDL1 HSF1 HSF2BP HTRA2 HYCC2 IFT122 IFT20 IFT74 IKBIP IKZF5 ILK IMMP1L IQCB1 IRAK4 IRF3 IRGQ ITFG1 ITSN1 IZUMO4 JRKL KARS1 KBTBD4 KCTD9 KDM1B KIAA0825 KIAA1328 KIF18A KIF1C KLHL18 KNTC1 KRIT1 L3HYPDH LARP7 LCMT2 LIG1 LMF2 LRRC14 LRRC28 LRRC42 LRRC45 LRRC46 LRRC57 LSM1 LSM3 MAU2 MBLAC2 MCEE MCM3AP MDH1B MED20 METTL23 METTL25B METTL4 MIMS1 MIS12 MITD1 MLH1 MMACHC MMS19 MRE11 MRM3 MROH8 MRPL13 MRPL2 MRPL21 MRPL32 MRPL37 MRPL46 MRPL50 MRPS7 MRTO4 MTREX MTRR MVK MYO19 MYO9B MZT1 MZT2B NAA50 NCAPD2 NCAPD3 NCDN NCSTN NDUFA8 NDUFA9 NDUFAF2 NDUFAF8 NDUFB1 NDUFB5 NDUFS1 NEK11 NHLRC3 NIT1 NLN NME7 NMNAT1 NMRK1 NOA1 NOC4L NOP9 NPAT NPC2 NSA2 NSMCE2 NTHL1 NUDCD2 NUDT1 NUFIP1 NUP37 OARD1 ODAD3 OGFOD1 OIP5 OPRL1 ORC3 ORMDL2 PALB2 PARP3 PARP9 PASK PBLD PCID2 PCSK7 PEAK1 PEX1 PGM3 PHF5A PHF7 PHTF2 PI4KA PIGF PLAG1 PLAGL2 PLCD3 PMS1 PMS2 POLDIP2 POLL POLR3C POLR3K POMT2 POP1 PPHLN1 PPIL3 PPP2R3C PREPL PRKDC PRKN PRPF38A PRR19 PRR3 PSME3IP1 PTCD2 PTCD3 PTDSS1 PTRH2 PURG PUS10 PUSL1 PXMP2 QRSL1 RAB24 RABL3 RBBP4 RBM18 RER1 RETREG3 RHNO1 RIOK1 RMND1 RNF25 RNF31 RNF5 RPAIN RPAP2 RPGRIP1L RPL12 RPL15 RPL9 RPUSD1 RPUSD4 RTN2 RWDD4 SAP30BP SARS2 SCNM1 SCO1 SCRN3 SDF2 SDHA SERAC1 SERPINI1 SETD3 SF3A1 SGCE SHPK SIRT3 SKA2 SKIC3 SKP2 SLC26A11 SLC30A7 SLC38A12 SLC4A1AP SLC4A8 SLC66A1 SLC7A6OS SMC4 SMCR8 SMPD2 SMYD4 SNRPD2 SNRPD3 SNX17 SNX5 SON SRD5A1 SRPRA SS18L1 ST13 STRN4 STYXL1 SUGCT TACC3 TAF11 TAF5L TAP1 TATDN3 THAP12 THAP8 THYN1 TIGD5 TIGD7 TIMM21 TIMM8B TIMM9 TM2D2 TMA7 TMEM127 TMEM167A TMEM175 TMEM205 TMEM217 TMEM43 TMEM68 TMEM69 TMEM80 TMEM87A TOE1 TOMM70 TOX4 TPR TRAK2 TRIAP1 TRIP13 TRMT13 TRMT1L TRMT5 TRMT6 TRUB2 TSR3 TST TSTD2 TTC13 TTC19 TTC31 TTI1 TUBD1 TXNDC17 TXNDC9 TYW3 UBA5 UQCRH UROS USP35 USP37 UTP15 UTP18 VIPAS39 VPS16 VPS29 VPS35 VPS37A VPS9D1 VRK3 WDHD1 WDPCP WDR12 WDR3 WDR53 WFDC3 XAB2 XPO5 XRCC3 XRRA1 YIPF2 YME1L1 ZBTB25 ZBTB49 ZCCHC17 ZDHHC6 ZFC3H1 ZGPAT ZMYND15 ZNF277 ZNF319 ZNF511 ZNF568 ZNF668 ZNF830 ZNF891 ZZEF1
Column: 12915_2020_793_MOESM2_ESM.xlsx-Table_S12-Unnamed_2

Paper: PMC7339546
